Paper: PMC6371743
Gene lists read by software from the paper's tables and supplementary files (Rummagene). Names were converted to human gene symbols, whatever the organism studied; row order is not kept.

Column: supp_mcs.a003442_Supplemental_Material.docx-0-Gene
Caption: Supplemental Material
Genes (7): MFF, MMP16, CDC27, BOD1, ANAPC7, TDG, RNF122

Column: supp_mcs.a003442_Supplemental_Material.docx-1-Gene
Caption: Supplemental Material
Genes (9): MBD5, RELN, MEGF10, COL18A1, GAMT, COL4A1, ERCC2, SLC6A8, NRXN1

Column: supp_mcs.a003442_Supplemental_Material.docx-2-Gene
Caption: Supplemental Material
Genes (15): SLC37A4, TTN, RELN, NRXN1, NKX2-5, OCA2, MBD5, SETD1A, NALCN, MYOM2, SCARB2, SLC6A8, MYOM1, NOTCH1, COL4A1

Column: supp_mcs.a003442_Supplemental_Material.docx-3-Gene
Caption: Supplemental Material
Genes (8): NGF, RET, ASCL1, PHOX2B, EDN3, GDNF, BDNF, DCTN1

Column: supp_mcs.a003442_Supplemental_Material.docx-4-AARS
Caption: Supplemental Material
Genes (63): ATRX, ADK, ALG8, AGA, ASAH1, ARHGEF9, AHI1, ALG3, ATP6V0A2, COQ8A, ATM, ALG6, ABCB1, ANKRD11, ATP13A2, ARG1, ACY1, ALG13, AIMP1, ALDH5A1, BRAF, ACSF3, ACVR1, ATP1A2, B3GALNT2, ALG9, ATP2A2, ATP5F1A, ALG11, AIFM1, ATP1A3, ADGRV1, ATIC, ARL13B, ATR, ALDH7A1, ADGRG1, ALPL, BCKDK, ATP7A, ALDH3A2, ARSA, AKT2, ACO2, ASPM, AMT, AP4E1, ABCD1, ATP6AP2, ACTB, ARHGEF15, ABAT, ARFGEF2, ADSL, ASPA, ALDH4A1, ATN1, BRAT1, ALG1, ACOX1, AFG3L2, ACTG1, ARX

Column: supp_mcs.a003442_Supplemental_Material.docx-4-BRD2
Caption: Supplemental Material
Genes (63): CPAP, CHRNB2, DNAJC6, COQ2, DLD, CLN5, CRH, CTSA, CNTNAP2, CTSD, CLCN2, DEAF1, COL18A1, CHMP1A, CASK, CPT2, CACNA2D1, CCL2, C12orf57, DCX, CHKB, CACNB4, CLN3, CSTB, CDK5RAP2, CAD, CC2D2A, CCM2, CLP1, CPA6, CEP290, CTSF, CHRNA2, COL4A1, BSCL2, COX6B1, CNTN2, COQ6, CDON, CARS2, BTD, CLN6, CLN8, CNKSR2, COX14, CEP152, CYP27A1, DGUOK, CEP41, CACNA2D2, CHD2, CDKL5, CUX2, CLCN4, CUL4B, CERS1, CACNA1H, CHRNA4, DNAJC5, CACNA1A, CASR, DEPDC5, CHRNA7

Column: supp_mcs.a003442_Supplemental_Material.docx-4-DNM1
Caption: Supplemental Material
Genes (63): FARS2, FKTN, FH, GLI3, FLNA, GCDH, ERLIN2, GABRG2, EFHC2, GAL, EIF2B3, EMX2, HYCC1, FGF8, GLDC, ERCC2, DOCK7, DPYD, GABRB3, GJC2, FOLR1, FKRP, GMPPB, EIF2B5, EIF2B1, GAA, GABRB2, GABRD, GLA, ERCC8, GFAP, FGD1, DYNC1H1, GLUD1, GCH1, FUCA1, FRRS1L, EIF2B4, GATM, DNM1L, GALC, GAMT, EFHC1, DPM2, FGFR3, GLI2, FOXG1, DYRK1A, GLRA1, EPM2A, EEF1A2, FIG4, FASTKD2, GLB1, EIF2B2, ELOVL4, GABRA1, ERMARD, DNMT1, FOXH1, FA2H, DPAGT1, FLVCR2

Column: supp_mcs.a003442_Supplemental_Material.docx-4-GNAO1
Caption: Supplemental Material
Genes (62): HPRT1, KIF2A, KAT6B, GOSR2, HEXA, KCND2, GPHN, KCNV2, HSD17B10, GRIN2D, KCNAB1, KDM5C, HGSNAT, GRIN2B, IDS, GRIN2A, KCNMA1, KCNH2, KCND3, GPC3, KCNJ11, CRPPA, KCNH5, KCNE2, HPD, GNS, ELP1, HDAC4, KCNA2, GNB1, IQSEC2, KCNJ10, KCNQ3, KIFBP, KCNC1, GNE, GRN, KCTD7, NEXMIF, IER3IP1, HSPD1, HCN2, GRM1, KCNT1, KANSL1, HCN1, HCN4, KCNQ2, KCNB1, HNRNPU, KCNH1, HERC2, KCNA1, HRAS, ADGRV1, INPP5E, ADGRG1, GNAQ, GYS1, GRIA3, GRIN1, KCNE3

Column: supp_mcs.a003442_Supplemental_Material.docx-4-KIF5C
Caption: Supplemental Material
Genes (62): MTO1, MOGS, L2HGDH, NDUFAF6, NEU1, NF1, NACC1, LIAS, KRAS, NEXMIF, MAPK10, MEGF10, LAMB1, NDUFS1, NOL3, NDUFA9, NDUFA10, KMT2D, NDUFA12, LAMC3, MECP2, LAMA2, NHLRC1, ME2, MYH3, LMNB2, NIPBL, MCPH1, COXFA4, NDUFB3, NDUFA2, MKS1, NAA10, MGAT2, NECAP1, MOCS2, MPDU1, LGI1, KIF7, NDE1, NDUFA1, MTRR, MEF2C, MTR, MTFMT, NODAL, MLYCD, MAGI2, LARGE1, MED17, MTHFR, L1CAM, KRIT1, NEDD4L, NIPA1, MTOR, MBD5, LBR, MOCS1, NDUFV1, MLC1, MFSD8

Column: supp_mcs.a003442_Supplemental_Material.docx-4-NOTCH3
Caption: Supplemental Material
Genes (62): PLP1, PDHA1, PIGQ, POLG2, PTCH1, POMK, PCNT, NPC2, NPHP1, NR2F1, PRICKLE2, RAB3GAP1, RAI1, PANK2, PCDH19, PIGG, PEX7, QDPR, POMGNT2, NRAS, RAB39B, PRODH, PIGO, PIGN, PGK1, OFD1, POLG, NPRL3, PRIMA1, PNKP, PLPBP, PAFAH1B1, PAX6, PIK3R2, PEX1, PAK3, POMT1, PRRT2, PNPO, OPHN1, PIGV, PPT1, NPC1, PRPS1, POMT2, PIK3CA, PGAP1, NPRL2, PQBP1, PDCD10, PSAP, PIGA, PLCB1, POMGNT1, NRXN1, PHGDH, PRICKLE1, PURA, OCLN, PHF6, PLA2G6, PDSS2

Column: supp_mcs.a003442_Supplemental_Material.docx-4-RALGAPA1
Caption: Supplemental Material
Genes (63): SETD2, SEPSECS, SIK1, SETBP1, SLC52A2, RFT1, SERAC1, RNASEH2A, SLC1A2, SCN3A, SLC25A20, SCN4B, SCN9A, RORB, RTTN, SCN1B, SAMHD1, RARS2, RNASET2, SMC1A, SLC9A6, SON, SNAP29, RELN, SLC35A2, SLC12A6, SLC25A19, SMS, SCN10A, RBFOX1, ROGDI, SERPINI1, SCN2B, SCARB2, SLC13A5, SCN2A, SLC2A1, SLC6A1, SCN1A, RPGRIP1L, SLC19A3, RNASEH2B, SHH, SCN5A, SLC35C1, RNASEH2C, SLC33A1, SLC17A5, SLC12A5, SLC4A10, SLC52A3, SNAP25, RRM2B, SCN8A, SIX3, SLC1A3, SMC3, SLC6A8, SMARCA2, SLC25A22, SCN3B, SETD5, SCN4A

Column: supp_mcs.a003442_Supplemental_Material.docx-4-SPATA5
Caption: Supplemental Material
Genes (63): TYROBP, VPS13B, RXYLT1, SPG11, TSC1, VLDLR, STIL, TBC1D24, TMEM165, SPTAN1, UNC80, ST3GAL3, SYNGAP1, SYNJ1, WDR45, SYP, TUBB3, TBX1, TTR, TSC2, STX1B, VANGL1, TUBA8, TSEN2, TUBB2A, UBR5, TBL1XR1, USF3, TRIO, TPP1, VPS53, TUBB2B, ZIC2, SZT2, STXBP1, TREX1, SUCLA2, WDR62, TUBA1A, UBE3A, TUBG1, TREM2, ZEB2, VPS13A, SRPX2, ST3GAL5, TSEN54, WWOX, TECPR2, TNK2, TMEM216, VRK1, TMEM237, TMEM67, SYN1, TCF4, TUBB4A, STAMBP, TK2, TSEN34, WDR4, TGIF1, TRRAP
